Paper: PMC11880502
Source: Rummagene, which extracts columns of genes from supplementary tables. Genes are given as human symbols even where the study used another organism, and not in the table's order.

Column: 41467_2025_57511_MOESM4_ESM.xlsx-Supplementary_Fig_6-Fig_S6C
Genes (7): SLC7A7 SLC7A9 SLC43A2 SLC7A8 SLC7A5 SLC43A1 SLC7A6
